Paper: PMC6607956
Source: Rummagene, which extracts columns of genes from supplementary tables. Genes are given as human symbols even where the study used another organism, and not in the table's order.

Column: fimmu-10-01447.nxml--Phosphatase_Gene
Genes (23): ACP1, CDC25B, DUSP1, DUSP10, DUSP12, DUSP14, DUSP2, DUSP22, DUSP23, DUSP5, DUSP7, EYA4, PTEN, PTPN11, PTPN2, PTPN22, PTPN6, PTPRC, PTPRN, PTPRN2, PTPRT, SSU72, UBASH3A
